Paper: PMC9376070 (part 2 of 4)
Source: Rummagene, which extracts columns of genes from supplementary tables. Genes are given as human symbols even where the study used another organism, and not in the table's order.

Column: 41419_2022_5157_MOESM19_ESM.xlsx-Sheet1-Unnamed_1
Caption: 4A, which identified that HNRNPC-KD resulted in dysregulation of 1180 genes (609 up- and **5**)  Supplementary Table 5
Genes (2210): LCA5L, UBE2E3, RSPH10B, LDLRAD3, OR7D2, SLC26A8, RIMKLB, TPPP, LIN54, SEPHS1, UHRF2, ARGLU1, TPH1, SCARF1, TMEM170A, C1orf210, TNFSF14, ZNF529, POU2AF1, CATSPER2, CYRIB, BCLAF3, GSTM2, TWIST2, IRAK4, ZIC2, MTMR4, LZIC, RAB8B, ECHDC2, CCNB1IP1, CENATAC, AUNIP, NWD1, TRAF5, C18orf32, TTL, MIPOL1, NACC1, CARHSP1, FAM53C, NEK10, TBC1D22B, SLC30A5, PSMG3, TLL2, TVP23C, LSM2, SFT2D1, NIPAL2, ADO, VAMP3, TWIST1, PRRG4, WHAMM, SLC35D4, IGFBP2, CCDC158, CD96, TIPE1, PGPEP1, AKIP1, CABYR, SLC25A43, CDK19, RC3H2, GID8, SYT2, NUAK2, CTF1, IGF2, HDAC4, TRIM59, ZNF785, UBXN2B, SLX1B, LPXN, LPCAT4, C4orf46, ZNF546, NUDT6, MTHFD2L, PLCXD2, EXOC5, NTAN1, TEAD2, GRK3, MFHAS1, ZNF221, VIL1, TMCC1, ICA1L, TATDN3, ZFP42, NRARP, DENND1C, SLC23A3, PPP1R3F, ZNF224, BOD1, TAS2R31, MALL, FOXL2, HOXA2, E2F2, RGMB, DCLK1, PFN2, TNFRSF10B, UBE3C, PLEKHJ1, SOBP, PRSS12, TK2, KLF16, TRIM73, GOSR2, NUDCD2, VPS36, MPP4, FBXO48, RAB27B, GARNL3, ARL4A, PTBP3, ZFAND4, AGPAT5, VMAC, CIAO2A, MEIS1, RNPC3, ZNF165, RAB30, ZNF518B, LUC7L, FAM219B, ANKRD29, SRSF9, MCMDC2, XKRX, MMP24, TBCCD1, ELMO1, BLOC1S3, HEY1, UBE2F, MDM4, SNN, CCDC17, PMAIP1, JOSD1, CASD1, KCTD13, SLC22A5, RCSD1, GOLPH3, TLR3, PABPC1L, ZNF543, HOXA13, MOB1A, ARL5A, ISCA1, SLC17A5, KDELR2, ANKS6, NIBAN3, ANKRD31, POLR2M, IL11, LYPLA1, DCUN1D3, TAF1D, RAB33B, RPL36A, ARK2C, POU5F1B, PTPDC1, PYGO1, NRXN1, IER3IP1, PEDS1, ANKRD40, CA5B, ZNF713, FAM20B, TMEM212, PCGF3, ASTN2, TBC1D31, KLF2, ZBTB18, CCNG2, SENP5, MTCP1, TTC39C, HYCC2, RC3H1, SERTAD4, CCDC71L, FBXW10, SEC14L4, NSG1, LRRC37A3, CDKL1, SINHCAF, CIPC, FNTA, VMP1, SHISA9, KAZN, LRRC37A, CLHC1, ZBTB34, CNTN4, SULT1C2, ZNRF3, PRSS27, ABCB5, PLAG1, ZNF519, SLC36A3, CLDN16, IFT20, MYLK4, NR4A1, FGD2, XKR9, ZFP91, RBM38, KATNBL1, HACE1, HMGN1, ZNF793, ATF7IP2, RNF217, HAP1, SLC25A36, BEND3, LRRC8B, INPP5A, CAMK1, MYSM1, SERPINB9, TAS2R14, DUSP3, ATCAY, CLN8, PIAS2, FAAP20, CFAP74, TIE1, DNAJB7, SIAH1, CLDND1, RNF11, CNPY4, LILRB3, GIPR, RFTN2, MYB, STARD9, EEF1AKMT3, C15orf61, SMIM12, ETV5, AGO4, SOCS2, KCNA7, TRA2B, GATAD2A, IAH1, TENT5C, CLMB, MRNIP, ZNF714, HMCN2, VPS26C, GPR61, KLHL2, ARHGAP28, FOXN2, BCO2, CAMK1D, COL6A3, SPATA6L, ANKRD37, ZNF681, MFN1, FUT6, GMCL1, POC1B-GALNT4, GATD1, LYRM9, PDE3B, STRADB, PDE4A, CHRAC1, MED21, CCDC126, RAB19, RNF130, NMNAT2, PAN3, HOXD13, THAP5, TERB1, GCH1, RAB2B, PARVB, SMIM24, LRP2BP, MAP1LC3C, CTSK, RUNX1, SP3, ZNF280C, ZNF747, SERTAD2, ZSCAN2, ACVR2A, CCDC122, ZYG11A, MOSMO, PLA2R1, DUOX2, TLCD5, XK, NFKBID, SEMA6B, ZNF764, ZNF561, CDHR3, RBM3, FERMT3, CA13, PLCD3, CPEB2, CYBRD1, RAB22A, GFOD1, ZDHHC17, SHISA2, DZIP1, AGAP4, PKIB, ZNF783, KCTD6, UBP1, SLC60A2, SHE, STX2, LHFPL2, RDH10, SLC10A5, TRAPPC10, ABCC9, C5AR1, PPM1H, WSB2, ZNF354C, TAS2R30, CISD2, SPACA9, MYH11, PPP1R3B, DCAF12, RNF7, MANSC1, LYSET, TBCEL, ZNF665, HINFP, SHLD3, BCL2L11, MAST1, MGST1, TRAM2, SSH1, NFKBIZ, USP46, SPIB, SLC25A37, GNG4, PTGES3L, BEST1, USP12, PPM1K, GEM, FDXACB1, ZNF843, SIAH2, JAKMIP2, HSBP1L1, FSIP2, ZNF8, CLIP4, TMEM230, UBTD2, CREG2, BLOC1S2, DNAJC27, DUSP19, GLTP, FBXL5, ZNF530, ELAVL2, STK35, NADK2, MTMR10, RABL2A, CEP112, CNN2, DVL2, NT5DC4, FUT4, PCDH11X, CCDC6, CRKL, MPZL3, ZBTB26, LAT, PAFAH1B2, TMEM167B, EEF1AKMT2, PTP4A1, ZNF492, LRATD2, GPR135, KCNAB1, SOCS1, PARP15, AP1S2, PPIL6, PXDC1, DCUN1D2, RAP2A, LIPT2, ARB2A, KCNMB4, TCP11L1, EID3, DNMT3B, DCAF17, ZNF548, BMPR1A, LHFPL5, SRF, CREBZF, MTMR12, ALKBH5, PSMG4, RAB12, RAB21, ZDHHC2, ZNF383, SPN, PIGA, AASS, SGK3, GNAQ, PDE6B, PELI1, ZNF345, RNF38, NDE1, C2orf69, ERGIC1, ZFP36L2, DTX3L, FAM135A, TMEM219, TCEANC, AGO2, UCN, ACSM3, ARPP19, XRCC2, RAB3D, COX7A2L, COTL1, PPP1R15B, MYT1L, SUMO3, SLC52A1, MPZL1, UTS2, VEGFA, XKR4, ZNF468, EDEM1, CMC4, SLC11A1, IL17RD, IL12RB1, STX3, CGRRF1, C8orf34, NKAPD1, RAB28, ITGAX, R3HDM2, PPTC7, CSNK1G3, RASA2, CHPT1, MPP7, ERN1, ZNF816, ANKRD36C, ZNF677, HAVCR2, NPIPB4, ETV6, SIRAL2, STAG3, ATP9B, HACD2, TUBB1, CDC42SE2, IMP4, MAZ, DYRK2, ANKH, TMEM91, PIK3C2B, B3GNT6, UNC79, PRND, KAT2B, PANK1, SCLT1, SV2B, SPDYA, TM6SF1, CDKN2A, SERF1B, SLC26A4, NUP58, TMEM45A, FAM227A, PPM1A, PABPC4, ZNF121, GPR63, ERFE, MYEF2, UPK1B, LY6G5B, PLEKHF2, CYP4V2, TRPM3, ERV3-1, SP4, ZNF789, STMP1, PABPN1, MB21D2, ERI2, MEAF6, RFLNB, MAFG, SPRED1, ZNF557, PRRG1, DTD2, HOMER2, CRYGS, TNNI1, HDGFL3, GRM6, AMN1, GK5, USP6NL, PKNOX2, EIF4E3, BCL7B, SLC12A8, FGFR1OP2, CAMKK2, CDRT4, NBPF11, TLR7, TMEM134, HNF1A, JUND, SKP2, NRIP3, PRKAR2B, TMEM128, RORA, GPBP1L1, IZUMO1, CLIC4, TMEM140, TMEM145, RAD9B, PIM2, SAP30L, ARHGEF11, CACNG8, ITK, SGSM1, SBSPON, IYD, KIAA1614, ATMIN, CCL28, RAB31, SMAD3, VANGL2, KCNE4, SNX12, BRI3BP, JDP2, RBMS3, SAYSD1, SATB1, C4orf36, CGNL1, TMEM161B, S1PR3, AVL9, AMD1, SALL4, APH1A, RFFL, LIMK1, PAK3, NPAS2, AK9, SESN1, ZNF555, SMKR1, ZNF726, ARPC1A, SLC30A4, CBX5, LYRM4, FGD5, RPSA2, FAM76A, ARSG, SLC9A4, MEX3D, EEIG1, CCR4, UQCC3, CHSY1, XPOT, F3, MSH5, PTCHD4, IGSF11, TM2D1, CNOT6, ZBTB46, SLC25A30, GPR137B, FEM1B, HOPX, ZBTB25, SRRM4, HOXA3, ZNG1A, SKA1, C6orf141, PAG1, ARMC10, MIDN, DUSP18, CAMK2N1, PTPN11, TTN, TGFA, CYB5A, METTL4, FCAR, DOK4, SYT17, TOB1, PLGLB2, VNN1, NSD2, KBTBD12, SLC60A1, HECA, ELK4, PROSER3, WASF3, FEZ1, TMEM183A, ZFAND1, RUNDC3A, WDR45B, COA5, ENTPD7, RAB5B, AOAH, IDO2, CHST15, KLB, LRRC75A, ZNF347, CLDN11, CNIH4, CA14, MIMS1, ZKSCAN7, PLA2G4C, MEST, LPAR3, UBE2C, MXI1, FBXO46, FAM47E, EPCIP, TMOD2, APOBEC3D, RAB4A, ZDHHC13, DLX2, CCDC30, NPFFR1, SHOC2, TMEM38A, PRKG1, CBFB, SLC25A45, VHL, LAMB4, MAP3K15, ZNF680, LPGAT1, HTN1, TMEM237, POLR2J3, NEMP2, MAX, ZEB2, ZNF655, EXOG, AIDA, SLC2A4RG, DEDD, CFAP92, AGBL3, FOXL1, INSIG2, SLC4A5, PRKN, PARD6B, PAPOLA, ZNG1B, ELK1, UGCG, STRIP2, ZNF169, IFNLR1, HOXB3, CDK5R1, XTBD1, SSX2IP, ATXN7, MACIR, SCUBE1, PKIA, DACT1, RAD52, CATSPERG, DGKB, TICAM2, SLCO1A2, KMT5A, RERG, SLC14A2, ZBED4, CENPV, GARIN1A, INMT, CCNL2, ATP9A, MITF, GPHRB, GPR157, ANKHD1-EIF4EBP3, TANGO2, BNIPL, ATAD3B, YTHDF1, NEIL2, TOB2, HDIP1, ILRUN, ZNF217, FAM78A, PLEKHH1, C11orf71, RAPGEFL1, LSAMP, KCNS3, OR51B5, CHP2, TSLIG1, SSR3, RSRP1, L3MBTL1, FUT1, VSIG10, CFLAR, MEIOC, SPAST, PER2, BMI1, CCDC117, MARCKSL1, MSL2, N4BP2L2, ZNF772, HSD3B7, TMEM41B, ELL2, SBK3, UBE2K, KLHL31, TLCD2, PABPC3, ITPRID2, ZFP82, CCDC106, NKX3-1, IRF2BP2, RNF2, PCDH11Y, ASB1, ACSBG1, SELENON, SLC3A1, DCP2, ORC6, SPC24, GPR75, GNPTAB, ASB7, ZDHHC7, NANOS1, MTMR7, DOCK3, MSI2, ZNF717, SPOPL, CDKN1C, HECTD2, PAIP2B, MLLT10, CALM3, KCNK6, ARPC4, HBA2, ARL17A, CTBP1, C12orf75, GPM6A, EREG, RNF24, ZBTB3, RAP1B, N4BP2L1, AZU1, CFAP97, UBA52, SUV39H2, SLC35D1, HSD17B13, CRLF3, CACUL1, PCMTD2, CIITA, CDON, PRR3, PIWIL2, MTFMT, CRMP1, USP31, TMEM116, CRX, GPR180, C12orf76, FBXL20, MLANA, PIK3IP1, MCUB, TIA1, ACTR3B, SLC5A5, PUM2, CMTM6, ZXDB, ACSL6, RBM15B, PANK3, REC8, CFAP69, SCD5, GPR85, CLEC7A, SLC30A6, RDH13, SERF1A, RBM24, KLRD1, SLC36A2, BLCAP, AGAP5, ZNF532, MED28, SOCS4, ITIH5, TRA2A, LAIR1, CCNI, CGGBP1, PIP4K2B, ADAM32, SPG21, TIMM8A, PIGL, VSTM4, CCSER2, CEP20, SLC20A2, MXD1, SESN3, PIK3R3, ARSB, CCNY, ARL6IP6, FAABTP, ADCY2, ZNF891, EGR1, RPS10-NUDT3, LURAP1, DNAL1, MTPAP, CARNMT1, FSD1, PLEKHD1, MPV17L, UROS, UHMK1, C5orf24, ZBTB14, ZNF703, PLAGL2, AREG, CLK4, LSM1, ZNF286A, STK11, ADAM19, INIP, MRPL30, ZNF396, PRR19, B3GLCT, SPMIP5, FARP1, RBM14-RBM4, SHC3, GRPEL2, AGO1, RHOF, GM2A, HBB, RYK, PCDHA9, HCAR1, LIX1L, PTEN, C21orf58, AS3MT, STYX, CEACAM8, SOX1, RNF103, RNF19B, ELMOD1, TMEM236, BCL2L15, CFAP97D1, EXPH5, POTEE, UFM1, DAZAP1, MFSD2B, ZDHHC21, HOXC11, TMEM50B, GTF2IRD2B, B4GALT6, LDAF1, DAPK2, NAA38, ADA2, MDFIC, MAGI2, CARF, C2orf76, EPPIN, SVIP, EIF5A2, OSBPL10, GSDMA, ZNF2, MMD, BROX, SLC30A9, B3GNT5, WFDC1, TRIB2, CPNE2, COPS7B, WASL, EYS, RCHY1, TRIQK, LEPROTL1, TRMT2B, PNISR, FAM184B, ZNF850, ZNF253, CES3, PDE6A, DNAAF1, EPB41L4B, LAMTOR1, ZNF568, ZNF709, GPR82, GINS1, SOCS3, MCF2L2, TRPC1, RGS9BP, ZBTB44, KCNJ11, NEGR1, SLC35A2, ZDHHC18, SLC26A11, EPHX4, KANSL1L, TMEM216, DESI2, ZNF660, MBOAT1, TBC1D3C, B4GALT5, DTNA, RWDD4, TMSB4Y, PAQR7, GOLGA6L9, IMPACT, NEK4, CFI, BCL2, UGDH, ACYP1, BBIP1, CABLES2, GXYLT2, APOL4, MOBP, RDH16, PIGY, OSGIN2, TP53INP1, SENP1, SSBP2, ZNF554, BIK, DLL4, ZCCHC4, ZXDA, TNFRSF13C, NAPB, CNOT9, TMEM268, SOX4, TMEM98, BMAL2, CDK14, DFFB, CACNA1D, GNA13, ANGEL2, SLC25A33, SLC9A7, RRAS2, SFXN1, LYZ, C9orf43, NPY4R, SMAD7, SPATA31H1, POU5F2, CD3G, GSK3B, TIMM23B, WDR97, PHACTR1, ST3GAL6, EEIG2, ABHD17B, TMEM65, SLC9D1, INSIG1, LNX2, SLC16A4, DRAM1, BCAS4, GUCD1, CNOT11, IKZF5, RAB40B, ATAD3C, MARCHF2, TCEA1, ARL4C, TRIM52, ZNF83, GPR37L1, PPEF2, PGAP1, NT5DC3, SH3BGRL2, FZD3, GMFB, C1orf56, ATG16L2, OTULIN, NCMAP, SLC28A2, KCMF1, RNF207, RCAN3, PRKCI, RASL10B, TMEM156, COL28A1, CDC42EP4, TLCD4, DGCR8, E2F5, RBM39, ANXA2R, MAT2B, CYSLTR1, ESYT3, ZNF585B, SNAPIN, YJEFN3, ZNF391, SHPK, PLGLB1, ACYP2, ANKRD36, ZNF829, RAP2C, POU5F1, SPP2, VMA21, KLHL3, TMEM213, SLC25A32, S1PR2, CFHR1, RSPH10B2, NXPE3, FDX1, SLC18A2, CCL5, ZIC5, ZNF506, PLAC8, ITPRIPL2, SOCS5, LRATD1, UBE2G1, SLC44A3, CRLF2, CDHR4, SKIDA1, TESMIN, IFNGR2, CP, LATS2, CEBPG, SEC22C, LIN7C, ADAT2, FRS2, ZSCAN12, HMGN4, WDR27, KLF9, CYB5R4, NPAP1, STK24, SPTB, CCDC57, EGLN1, ZSCAN22, DUSP7, CNBD2, ZNF250, FCF1, CTDSPL, ZNF22, CSGALNACT2, MAP3K7CL, PYGM, CTRC, INAVA, ZNF431, UBAP1L, PLEKHA2, MACROD2, TRIM65, ZNF623, PHTF1, LIN28B, RABGGTB, ZNF736, POFUT4, GDPGP1, GRIK2, BTBD3, SNAPC5, UBE2D4, TBC1D3G, FAM204A, FBXO25, CFAP107, PRKAG2, ACACB, DENND6A, STARD7, SPRY1, MEFV, PIP4K2A, CATSPERD, GIMAP2, FOSB, NUDT3, ZNF254, ZNF770, EID2B, GP6, PM20D2, TBPL1, SLC2A13, TADA2B, TOMM22, EXOSC6, ATF2, TMEM165, SLC6A20, GNPNAT1, FAXC, ARHGEF33, RAG1, EPHA10, CD38, ARL10, QTRT2, MTURN, TSGA13, SKA2, ANKRD13C, RBM20, SLC6A4, PSTPIP2, PTPN20, NCS1, COQ7, TBXA2R, C22orf23, ALDH1A2, AKR7A3, IL40, TLNRD1, TMEM107, PARD6G, MRGBP, MGAT4A, WBP2NL, UBE2J1, ZNF813, TRAK1, SLC8A1, MAN1C1, RBM7, KLF11, FAM217B, MAPK10, AFMID, IL1R1, MYH7B, SLC27A1, GALNT1, GAL3ST4, GPATCH2L, RASL10A, RASGRP3, PCBD2, RNF115, KIF18B, MZT1, PTDSS1, NR6A1, CNR2, BMP7, PHYHD1, ZNF611, DNAJC24, DNAJC14, ENTR1, MTX3, CTDSP2, DNAJC28, CDCA4, KLHL30, PKD2L2, ABCA5, MYZAP, FBXO4, RBMS1, TOGARAM2, LRRC28, IKZF2, AQP6, DOCK8, ZDHHC3, ZNF878, TOR1AIP2, SCIMP, SMAD1, HMGN2, TDRP, CPT1C, MAPK6, FOXN3, PDE4C, SLC68A1, NPIPB5, ZNF675, ZNF100, ZNF490, DRC8, VOPP1, SAMD8, EOGT, SENP7, SFR1, CDH23, ZKSCAN3, ICMT, CCSAP, CSMD2, MXRA7, ZNF500, PPP1R14C, TMEM168, RETREG3, NUDT15, SYT15, SPATA21, FBXL14, PKIG, TMED2, ZNF678, SPIN3, SLC2A5, GSDMC, ENKUR, IL15, PRELID3B, TGFBR2, CDH8, CHMP3, ZNF597, MMGT1, SPIN1, RAET1E, H4C9, NR1D2, SETD3, SVBP, GOLGA8S, ETFBKMT, MAP2K3, ADGRG2, CXCL3, TMEM41A, DCDC1, KCNJ5, ZNF619, NLK, ELAC1, IHO1, COX6B2, YES1, STPG4, PRKACA, CDK8, KLF8, TMX4, PRUNE1, ZNF572, PTAR1, GALNT15, TRPM8, ZNF430, CREBL2, NXT2, SPON2, SULT1B1, RASGRP4, SCN11A, PCGF5, OPN3, GABRE, SETD4, PCMTD1, IFT54, EFCAB12, VGLL3, CCDC150, LY6G5C, NAIP, RAB36, JHY, CEP44, PDGFA, DMC1, ZNF329, ZNRF1, APOBEC3A, TSPAN15, ID2, TBC1D20, DPY19L3, ZNF460, GNG10, GPR160, PLD6, PRKX, DUSP5, SMIM19, CCNL1, SIDT1, CCDC163, EGFL8, DRC3, KCTD3, RNF145, NPIPA7, POPDC1, SMAD2, TRPV1, TSSK6, ZNF740, METTL21A, SIGLEC10, PPBP, LYPD6, DERL2, GID4, MSMO1, CCDC66, CAMK4, PRXL2C, PHLDA1, MAB21L3, BET1, HBA1, AOPEP, TTPAL, SLC35G1, CMPK1, SMIM13, NREP, TMEM130, KLHL11, L1TD1, NMT2, KCTD18, SCHIP1, FUNDC2, CMTR2, SOD2, FRS3, AKT3, RPS6KA2, GATM, LRIG2, RIMOC1, PEX2, HTR1D, ZNF419, CSAD, HIPK1, RCOR3, ABCC10, KCNV1, ZNF562, CCDC180, HOXB13, SLC22A15, SLC35E2B, SLC9B2, VAMP1, COQ2, MISO1, RNFT1, AGXT, TPST2, ZNF699, EXOSC2, DDHD2, FSD1L, LITAF, LSM12, TCF3, CAGE1, FOXK2, EXD1, SLC18B1, RASD1, STX16, SMUG1, ZNF273, TMEM120B, ANKS3, VWA5B1, FXN, PURB, NAALADL2, PRDM11, ZNF117, WFDC8, ATG14, GABRA2, TMEM97, LUC7L3, TRIM8, CCL16, TRIM69, PBX1, PLEKHA1, NLRP12, TTLL3, RNF144B, RHEB, PPP3CB, FGF5, KCNMB1, RHNO1, OTUD3, MSANTD2, C17orf58, MOCS3, PHC1, FCHSD2, EBLN2, EIF1AD, SNTB2, TTLL10, SLC35F2, FBXW2, PYGO2, NPIPB3, RBM44, C6orf62, PLA2G4E, RNF141, WDR5B, MAL2, DMRTA1, CHIC2, BIRC5, RALGPS2, ZNF43, OTUD1, ARHGEF6, LAMA1, C1orf174, SULT1A1, TMEM38B, HHIP, GSR, NADK, WTIP, MTF1, PACRGL, ZBTB39, RNF125, ARL2BP, BHMT2, ABI2, RNF152, SLC10A1, WBP1L, PPP1R14B, RGS2, SUDS3, FAM120AOS, PRELID2, ZNF284, RNF182, ZNF799, LRRN4CL, MFAP5, ALG9, SLC35F6, CARD8, ADRA1A, DENND5A, RIC3, ATP10B, BTBD19, RPL36A-HNRNPH2, SPDYE3, LMX1B, KRAS, TMEM167A, TLCD3B, ZNF620, CTNNBIP1, CCDC88B, HUS1, AP3S1, ST8SIA1, ZNF90, SLC35F1, MS4A10, TIRAP, KLLN, C4BPB, NPIPB9, MARVELD2, PPP1CC, USHBP1, ZNF577, MOG, ST8SIA4, MRPL42, C2CD2, JMJD7-PLA2G4B, UNC80, ZNF154, SLC27A5, C16orf54, GRK4, CMC1, TSPAN13, ZNF606, PTBP2, CHRNA10, SGPL1, USP3, LSM14A, SLC25A34, UTS2B, ZNF85, ST3GAL5, FSD2, BRI3, MAP4K1, NR1I3, GOLM2, STK38L, ZNF439, TDRD12, GMEB1, ZNF844, ACVR1C, RHOQ, EI24, TPGS1, AIPL1, ZNF595, TIMM10B, MRPS27, ZNF652, DIXDC1, STARD3NL, ATP8B3, ZSCAN23, TMEM248, MAK, ZNF805, PRPF38B, ZNF852, HP1BP3, ANKMY1, CTDSPL2, NEURL2, CCDC90B, KLHDC10, DENR, GPLD1, RSPRY1, TULP4, TRMT9B, SLC35F5, CEP83, SUN3, HOMER1, RNF222, ZBTB8B, SBK1, HOXA10, ARHGAP22, RBM48, CLEC18A, CD300LG, STEAP2, MYLK3, GREB1, ADTRP, BST1, NCK2, SLC4A8, YPEL2, CFAP54, MAPK8, TRAPPC2, SH3BP2, HOGA1, NETO2, RASSF3, PGAM5, SLC71A1, RABL2B, KHDC4, R3HDM4, PIGF, DMWD, YBX3, BICRAL, IL17D, RPS17, FAM76B, PNMA2, MAK16, AGAP9, VASH2, TFDP1, CCDC144A, FBXW11, NUDT19, ANKS4B, OGFRL1, SACK1F, TRPM6, C5AR2, ZNF549, GOLT1B, UBE2Q2, ZNF599, AIRIM, RNF139, ACVR2B, ZNF333, PTP4A2, DPPA4, ZNF550, CSF2RA, ADIPOR1, TCP11L2, ELOA, VPS26A, DLG4, GLIPR1L2, ANKRD10, RBBP9, ANKRD13A, SYNPO2, BTG2, SRD5A1, SPRY2, REPS2, MYH3, DNAJC25-GNG10, AKAP7, STK33, ZNF808, CXCL16, SET, LRRC39, MAFA, ACOXL, MORN4, WNT9B, IPMK, TGIF1, DLL3, NF2, IGF1, WDPCP, BIVM, GCNT4, RHOB, EIF4EBP2, CERK, C5orf22, KCTD19, ABHD13, FAM107B, LTB4R2, SEPTIN14, DHRS3, BRAF, KCNN3, YOD1, ZNF275, TMEM192, GRAMD2A, C2orf68, PHF21B, ORAI3, DRAXIN, TMX1, ARRDC3, CNOT7, GET1, KATNAL1, AXL, CIRBP, ATP13A3, SCAI, PRKAB2, FOXQ1, FAM43A, LTO1, RNF166, POLR2D, SETD9, ZNF621, DET1, SLC16A10, UQCC5, ZNF724, CNEP1R1, SPSB1, ANKDD1A, ADAMTS6, H6PD, SLC7A14, PAQR5, GNAL, QTMAN, KIAA1191, LRTOMT, TNFSF9, PABPC4L, TBL1XR1, TNFRSF25, STIMATE-MUSTN1, FLCN, FAM171B, RASGEF1B, SAMTOR, IRAK3, C3orf52, MRAS, NEK5, LSM11, TMEM170B, PNPO, DCUN1D4, SLC25A16, KCNH5, DUOX1, PABIR1, NUDT4, RALA, MT-CO3, VASP, FBXO15, SLC13A5, SLA2, CASTOR2, FRMPD1, RBM34, PLEKHA3, NEK7, ZNF445, LARGE1, PDZD8, MYCL, ZMAT3, GTF3A, DDA1, MRPS10, ZNF470, UPK3BL1, KLF6, VSIG1, SLC29A4, PDIK1L, MLX, SUZ12, TAPBP, CPEB4, MAPKAPK2, CCDC62, MTCL3, PPARA, SAMD13, FAM81A, GEMIN6, RAB26, REEP3, ZNF320, ZNF587B, ZDHHC20, AP1AR, ADAMTS4, CCNJ, DNAH11, SPCS3, ADIPOR2, RBMS2, ZNF527, NXN, PEAK3, TMEM9B, DUSP28, CILK1, PNRC1, CAB39L, LSM4, C10orf95, MORN1, BRK1, PCGF2, ZMYM6, MTRFR, HP, COL15A1, RNF41, GNA11, TXK, CHP1, CPSF4, SENP2, DUSP9, TGFBR1, DDAH1, FRRS1L, UBE2W, ZNF792, AVIL, ZNF395, SIKE1, TP53RK, PLCXD1, LHX4, MTA1, ZNF528, CMTM4, POTEC, ZC3HAV1L, BCL10, EFCAB14, OTUD6A, HRK, FBXO27, CCDC159, FKBP1A, DOC2A, LY75, TC2N, VWCE, CDK2AP1, GTF2H1, IDS, ATP6V0A2, PCNP, CNTD1, EDA2R, ATP8B2, FZD4, NAB1, ZNF664, RBM15, NRAS, SFMBT2, LRRTM2, HAPSTR1, TMEM14A, CAPZA2, SAG, ULK2, AKIRIN1, TMEM267, SLFNL1, AMFR, ZNF70, PLA2G4B, BAG5, GLRB, ZNG1F, UBL3, NANP, JAK3, LMBR1, PPP1R3C, TAS2R20, PACS2, GSTM3, CDC37L1, UBE2E2, RNFT2, PIGW, STAC2, POMK, SLC25A51, MSRB3, CDS2, WNT2B, MCUR1, MKNK2, MGRN1, DCBLD2, SIX4, CPEB3, MARCHF8, S100PBP, FGF2, SLC38A6, IL10, GABRP, SYP, TMED4, KRABD2, ZNF7, RAB11FIP2, RYBP, MRPS17, ANKRD34A, RPH3AL, CENPA, ELK3, MIER1, TCTN2, CCL22, TAF8, TMEM182, COL8A1, CDKL3, POTEI, SMS, RBPJ, VGLL4, FOXL2NB, EN2, SH2B3, SLC66A3, PRKG2, DBNDD2, MAP3K13, ENTPD5, FAM221A, ZEB1, PRR5-ARHGAP8, SSU72, MOB3A, RHOT1, CCDC157, SLC25A18, SULT1A3, LYSMD1, GPR176, GPRIN3, RWDD2B, PIK3CD, FAM9C, NEIL1, UBE2D3, DNAL4, ZC3H12B, APOLD1, TRIM66, CUZD1, FAM241A, MCC, PLXNC1, POPDC3, SLC6A11, SNED1, LEKR1, UBAC2, DCUN1D1, ZNF362, RBFA, NABP1, RNF138, CCDC92, IRGQ, WDR76, FKBP1C, ZSWIM7, CD300E, SLC35A3, RSRC2, TMBIM4, SPATA25, RELL1, ZNF738, CRLF1, MCTP1, TAF11, MLXIPL, TTC7B, ACBD7, COLGALT1, MDM2, TNFSF15, PAQR3, CHRFAM7A, PPP2R2C, IZUMO2, MTSS1, PROCA1, UBE2B, CCDC50, FURIN, TWSG1, PDE7A, ENTPD1, TTC39B, PAPLN, DNAJC16, HYPK, KLF3, GOLGA6L4, PFN4, ADD2, SREK1, ST6GALNAC2, SIM2, POTEG, ZNF157, FAT3, KLHL6, ZNF101, ADAMTSL5, TENT4A, RETREG2, TGIF2, FAM156A, DACT3, ZBTB6, CFL2, ERVW-1, B3GALT1, RDH5, MRPS16, YPEL5, LBH, TMEM64, ERO1B, GIGYF1, PAGR1, EPB41, RAP2B, ZNF587, GSDMB, TLR10, SPRING1, CLK1, ABHD17C, MSS51, BCL2L2-PABPN1, LSM5, SLC48A1, MSANTD3, BARX2, DORIP1, GPR155, EVI5, TMEM127, PSPH, GNG12, ZNF814, ISCU, TET3, CYP46A1, UBE2D1, KICS2, ZNF639, TRAM1, ZNF493

Column: 41419_2022_5157_MOESM18_ESM.xlsx-Sheet1-Table_S4_Differentially_expressed_genes_of_HNRNPC-KD_and_NC_cells_identified_in_the_RNA-seq_analysis
Caption: of stable HNRNPC KD and negative control (NC, scrambled insert) oral cancer cells (Fig. **4**)  Supplementary Table 4
Genes (879): SPON2, ABCA4, IZUMO4, ZC3HAV1L, HSPA1B, SLC9A7, YTHDC2, ZNF397, CEP135, EFHD1, ATP2B4, CDSN, S100P, HRH1, GNG11, FILIP1L, AASDH, HLA-DMA, TNIK, GPR158, LUZP1, TNFRSF9, MFAP3, PCF11, PSEN2, ANKRD2, APLP1, CACNG6, RAB11FIP1, BIRC3, ERRFI1, PJA2, FOXO3B, WNT9A, RAB9B, DDTL, CCND2, ANKRD22, ADORA1, ZNF281, COX7B2, LRRC39, NPPB, KRT14, HTRA3, ASH1L, MTCL3, ZKSCAN1, CAMK1G, LIMA1, ADAM17, VGLL1, IRAK2, HS3ST2, KIAA0232, SPIN4, IPMK, ANKHD1-EIF4EBP3, MADCAM1, PAQR6, COL28A1, LATS2, SEC23A, H3C14, DNAJB2, DNAJC15, ZNF225, ANKRD18A, SLC29A1, CCNJ, SEC14L6, USP9Y, CELF6, CHD1, CSTA, ARHGAP29, CRYBB3, TGFBR3, VIPR1, APOE, CLEC18A, ACTN3, SMCR8, ARID2, INTS9, ANKRD33B, PIKFYVE, ERICH2, ELAPOR1, SOX18, TH, STK4, RAB26, MAD1L1, MED13, TET2, EFNB2, NMU, SMG1, GPD2, PER3, TMCC3, ARC, SMARCD3, HDAC9, WTIP, KLK7, ARFGEF2, FBP1, HEXIM2, IL37, ZNF224, PRSS27, DSE, BTBD7, ALKBH2, ITGAM, ZMAT3, RAI14, TNFRSF18, JCAD, ITGA2, ZNF322, SLC5A3, HOXB7, REL, MISO1, RASAL2, CEACAM1, RGPD3, PPP1R10, SYNPO2L, NOS3, ALG10B, C6orf52, ZNF417, PATL2, TP53BP2, B4GALT5, PER2, PRR19, RAB27B, HACE1, PCYT2, NUP153, KLHL11, HSPE1-MOB4, SLITRK6, RLIM, APBB1, HIF1A, PRRG1, ABCA1, UVSSA, TNFRSF1B, DUSP6, RBBP8NL, TMPRSS3, RND3, PTPRJ, SASS6, MCF2L, BRCA2, LATS1, OBI1, RICTOR, TLCD3B, MAP4K3, PHLDA1, SLC17A5, CXorf38, KAT6A, PSG8, PSG9, ANKRD12, MIOX, CREB1, NFYA, F3, MED23, PDZK1, NHLRC2, SLC38A2, GAS2L1, NCF4, NBEAL1, PRRC2C, SHLD2, CLIP4, CYGB, CRY1, ZNF483, KLHL5, NHERF1, SHC2, NPW, COL11A2, TNNT2, BATF3, TLR6, GHDC, RGS2, ZFP91, MYO15B, GDPD1, SLITRK5, OXCT2, GGT6, SLC11A2, ACOT7, DDX60, PLEKHB1, MEIS3, SSC5D, CRIP1, COL9A3, B4GALT6, USP24, HHIPL2, RNASEH2A, MTSS1, SHOX2, PDZD2, CPEB2, FHIP2A, LGALS9C, ZNF699, H2BC15, UPK2, CCDC110, ZNF597, CFAP70, ZNF462, ADGRG6, ATP9A, PLAAT4, ARL5B, PHIP, LOC124903372, PCBD1, SLC35D1, TNRC6A, CAMK2B, ARHGAP4, FGD6, PRRT4, MYBL2, PSG5, XYLB, COL5A2, MTF1, SLC23A3, SLCO2A1, TCP11L2, FABP3, PSME4, TRAM2, PGF, HIPK2, CBL, LMOD1, CFB, RLF, PER1, CD163L1, HLA-DOB, TLL2, LIN52, KLK6, WNT6, BSCL2, ETS1, HEG1, IFFO2, ITGA6, NPB, SMAD1, GNG2, CST2, PHYHIP, P3H3, CD14, PSG4, PDPR, NAV3, SMURF1, XIAP, CENPC, LRRN4, ADSS1, PYROXD2, SMAD6, ATG2B, KDM7A, RNASE7, HSF2BP, RGPD8, TLE2, NAA25, ABL2, NIPAL2, LAMTOR4, PARVB, SLC12A6, INCENP, AZGP1, ANKRD36C, ZNF852, H4C11, SREBF1, REEP6, TAOK1, KRT17, CLIP1, KLHL9, HSPA8, CNN1, KLF9, BNC1, ITGAV, KMT2C, CLCN5, DENND4C, SPRY4, NEK11, DUSP9, POMK, UTP25, MPP2, PRR15L, ECM2, L1CAM, LFNG, OVGP1, KIF1B, BMP4, ACOT1, KRT9, EP300, QRICH2, BMAL2, RGS9, SOCS5, CHD7, TPM2, NT5M, MAST4, GFY, LOC124904411, CEP350, CAGE1, AFDN, CAPS, WDR37, CBFA2T3, NRGN, IGFL4, PPARA, ZC3H12C, OTUD4, PPRC1, CRACR2B, PADI3, PLAG1, C4orf54, CRTC1, SACK1B, LPIN2, SULT1A2, AEBP1, SLC5A1, SLC13A5, HERC3, MCMDC2, GLP2R, INTS2, INPP5J, DSC2, SIRPG, ARHGAP21, CLIC3, MORN3, MAP3K9, SDE2, PDP2, ADAMTS9, DDX6, COXFA4L2, GNA13, CNFN, SETD5, EHF, PSG3, RTTN, TNFRSF10D, ID2, ZNF292, DLX3, SWSAP1, RALGPS2, RNF130, ALDH1A3, SMIM24, CNIH2, ZNF518A, PPP1R3B, TMEM270, CD274, IFITM10, FOXD1, HYCC2, NFAT5, LIMS2, TUBA1A, CMTR2, GAMT, MAPK6, CORO2B, SRGAP1, MCRIP1, ACP5, AMY2B, SERPINB2, BRWD3, CCDC92, CBS, PLEKHA8, HYAL3, ZNF621, CYLD, MCOLN2, EBF4, VTCN1, E2F3, TMF1, MEOX1, STBD1, DCBLD1, ZNF551, TUBA4A, NFATC2, FAM227B, PTMS, RBM12B, YPEL1, ACTRT3, MARVELD2, DAPK2, ALDH4A1, ALOX15, TTBK2, ZDHHC20, ZDBF2, UGCG, SCAF11, PRRC1, FRYL, AASS, ALPK2, YOD1, LRP12, DMPK, MYL5, KIF21A, TRIM56, PIK3C2G, RNF139, FOXO3, RIC1, ZNF791, LIN28B, RNFT2, ANKRD18B, TNFRSF11B, AOC1, CAMK2A, RNF213, TNS2, CHD2, RNF19A, UQCC5, PROC, DDX3Y, NGF, CASP14, HR, SYNGR3, ADAM11, OR2B6, MYSM1, DMXL2, C16orf95, ZNF460, UTP15, SHROOM2, LYSMD3, CA11, CPEB3, UTY, PSG7, SSH1, RAET1G, ELK3, IL1A, USP32, RAB15, MORC3, TCAP, GFI1, CHST6, PYGO1, INPP5D, FSD1, SRGAP2B, POLR2I, SNRNP25, ZBTB43, IL31RA, SERPINB10, PFKFB2, FIGN, CNTF, FHIP1A, MED13L, SP4, SURF2, ZNF175, NBPF20, SLC28A3, ACAP1, KMT2E, OGT, ZNF816-ZNF321P, GJC2, SLC19A3, CRLF1, RBP1, ARHGAP22, PIERCE1, LRRC1, DUSP5, GFPT2, FRRS1, SLC7A8, TUBB3, DENND2A, DUSP16, SSPN, DAW1, HBE1, DRC3, SLC39A4, CXCL8, UNC5B, ADPRH, ZNF217, PTPRZ1, DHRS12, ATP2A3, SRGAP2C, SUCO, CAMSAP2, AQP1, SUGCT, OGA, FAS, SECISBP2L, GNB4, CCNL1, MFAP2, MPDZ, PSG1, ARHGAP42, CMPK1, FAM216A, TRPM2, RBMS1, FN3K, NPIPB9, CRIP2, RASA2, ZNF107, MYO15A, UBA6, DSG3, HOXB5, MAP4K5, CCNT1, MTUS1, C9orf43, CALML5, MAP3K20, CACNG4, ATAD3A, MT1X, RBM15, BCL2L2-PABPN1, LSM11, TTLL10, ZEB1, NEU3, PRSS56, STAT4, SSC4D, LNPEP, H4C8, FUS, VHL, IVL, CST5, NCOA7, H3C15, NOCT, CARD9, APOC1, ENTPD7, TRIM34, ELK4, POSTN, PHLDB2, DOCK4, ZNF484, ZBED6, GSTT2B, GGT1, MARCHF3, PRDM11, FERMT2, TMED7-TICAM2, TBX1, EXOC8, H3C4, PPTC7, CD2AP, SLC19A2, COPZ2, ZBTB11, SEC24A, CSF1R, HELB, CYP1B1, SOWAHB, EEF1AKMT1, KCNK9, OLFML3, ATP6V0A4, ATP6V0D2, CST6, NXPH4, ZNF772, APOLD1, TDG, SLC4A5, AMD1, UBN2, JMJD1C, RBM44, PLCXD3, LTN1, VSTM2L, ATP2C2, GALNS, BIVM-ERCC5, RGS7, MREG, DIP2B, RGS14, AFF4, BLTP1, TMEM168, IBTK, PDZD8, OSBPL6, KIF2A, SIRT1, LYST, TOPORS, YAP1, RABL2A, AHCTF1, ARHGAP32, SLC4A7, MSX1, FASTKD5, ITGB6, WASHC2C, MAB21L4, SNX30, RBAK, DNAAF19, CEP97, DDX20, ITGB8, ZNF451, PKN2, SERPING1, TERT, LTB, ZNF396, HAP1, LY6D, KCNG1, PRR11, ARHGAP5, TNFAIP3, GARIN2, QPRT, RUNX2, C5AR1, PMVK, EEF1A2, HIVEP1, HRCT1, SLC7A5, MDM2, PSG2, MTX3, LRRC10B, ZNF624, SMIM1, RASGRF1, MYL9, MRTFB, LYN, SLAMF7, TST, TMEM171, BRICD5, CEP170, KIAA1755, EIF2AK3, C1orf116, SORBS1, ATAD3C, TEF, KRT23, NOXO1, EAF1, KLK5, EPG5, GRHL1, RCBTB2, LAMA2, DNAH12, AVL9, HSPA1A, PLAC8, ZNF562, LRRC8B, ELOVL3, PIGA, ALG11, PIP5K1A, MIGA1, TVP23C-CDRT4, SCEL, LPP, BST2, DENND2C, POGZ, BBX, RTBDN, LURAP1L, TM7SF2, MAML3, CATSPERZ, ECM1, HSD3B1, VSTM5, ATAD2B, C11orf52, MT1A, RBBP6, FAM222A, MMP9, SERPINI1, VASH1, ITPR2, OGFRL1, HIVEP2, DNAH6, CERS4, ANKRD37, DTNA, CKB, BIRC6, RGPD6, SYTL4, DOK3, CYSRT1, ABCA5, FIBCD1, LGALS9B, ADM, HIPK1, MB, MECOM, SUSD2, MAP3K21, PTX3, REEP2, MN1, B3GALNT2, SYT8, GAA, HES6, ADAMTSL3, SDR16C5, N4BP2, PTPRE, DHRS2, TMEM139, AKT3, GLS, ZNF426, NOTCH2, NCEH1, H2BC4, CLDN1, AAK1, XRN1, TGM5, ADAMTS14, CASKIN1, SPTY2D1, GNE, HECTD1, NR1D2, TLR5, ERP27, SATB1, DNAJB1, GSTT2, DNAI4, CRPPA, YBX2, SNCG, TNKS2, ADAM28, RELL1, MYO16, ROBO1, PPP4R2, IGFL1, UBR5, LAD1, ZBTB21, YPEL4, BTBD8, LYNX1, OVOL2, SHLD1, NIPBL, SERINC5, RNF222, SEMA5B, RAET1E, GPCPD1, SPEN, PRR5L, BIRC7, MGP, SYT14, MICAL3, ELF1, FOLR1, ELL2, BCO1, LYG1, TAGLN, B3GNT5, BLTP3A, CDK15, CLU, ERCC4, ZNF275, AMH, FNIP1, MINDY4
